Paper: PMC2947365
Source: Rummagene, which extracts columns of genes from supplementary tables. Genes are given as human symbols even where the study used another organism, and not in the table's order.

Column: msb201059-df2.txt--Unnamed_2; msb201059-s1.xls-Data-Unnamed_2
Caption: Supplementary Data File
Genes (932): AARS1, ABCA1, ABCC8, ABHD11, ACAA2, ACADVL, ACAT1, ACAT2, ACCS, ACLY, ACO2, ACP3, ACSBG1, ACSM5, ACTA2, ACTC1, ACTG1, ACTN1, ACTN4, ACTR3, ADAM10, ADAM11, ADAM12, ADAM15, ADAM21, ADAM29, ADAMTS12, ADAMTS13, ADAMTSL2, ADAMTSL4, ADAR, ADARB2, ADCY3, AGAP2, AGRN, AHCYL1, AHNAK, AK2, AK3, AKAP1, AKAP9, ALB, ALDH18A1, ALDH1L2, ALDOA, ALOX12B, ALOXE3, ALPP, ALYREF, ANK2, ANKRD11, ANKRD12, ANKRD17, ANKRD26, ANP32B, ANXA1, ANXA2, ANXA5, AOX1, APEX1, APOB, APP, ARG2, ARHGAP45, ARHGDIA, ARHGDIB, ARHGEF40, ARID4A, ARIH1, ARL6IP5, ATIC, ATP13A2, ATP13A5, ATP2C1, ATP5F1B, ATP6V1B2, ATRX, BAMBI, BASP1, BAZ1A, BAZ2B, BLOC1S5, BPTF, BRD2, BRD7, BRDT, BRWD1, BSCL2, BST1, BST2, BTF3, BYSL, C1QBP, C5, C9orf43, C9orf78, CAD, CALD1, CALR, CALU, CAND1, CANX, CAP1, CAPZA1, CAPZB, CATSPER2, CBX2, CBX3, CBX5, CCAR2, CCDC171, CCDC62, CCDC80, CCNG2, CCT2, CCT3, CCT4, CCT5, CCT6A, CCT7, CCT8, CD101, CD2BP2, CD38, CD40, CD44, CDC37, CDC42, CDCA7L, CDH20, CERS3, CFAP65, CFH, CFL1, CGA, CHAF1A, CHD5, CHGB, CHMP4B, CHRDL2, CHRNA3, CIRBP, CKAP4, CLEC2D, CLIC4, CLTC, CNBP, CNGA1, CNN3, CNNM3, CNP, CNPY4, CNTNAP2, COG6, COL24A1, COL4A5, COL6A3, COPA, CORIN, CORO1C, COX15, COX6B1, CPOX, CPSF1, CPSF6, CPSF7, CRB1, CRCT1, CREB3, CRELD2, CRIM1, CS, CSE1L, CSNK2A1, CSPP1, CST9, CSTF2T, CTNNB1, CTSA, CTSD, CTSZ, CUBN, CUTA, CXCL12, CXCL9, CYP2C9, DAZAP1, DBN1, DDB1, DDX1, DDX21, DDX39B, DDX42, DDX5, DDX50, DDX51, DDX60, DHX9, DIPK1B, DLD, DMP1, DMXL2, DNAH8, DNAJC13, DNAJC21, DNMT3A, DPP4, DPY30, DPYSL3, DST, DVL1, DYNC1H1, DYNC1LI1, EBNA1BP2, ECH1, ECHS1, ECM2, EDARADD, EEF1A1, EEF1B2, EEF1D, EEF1E1, EEF2, EIF2B5, EIF3C, EIF3D, EIF3F, EIF3L, EIF3M, EIF4A1, EIF4B, EIF4G3, ELAPOR1, ELAVL1, ELSPBP1, ENAH, ENDOG, ENO1, ENPP1, ENPP3, EPRS1, ERAP1, ERH, ERMP1, ERP29, ERP44, ESPL1, ETFA, EWSR1, EXTL2, F5, FAF2, FASN, FASTKD3, FBN1, FBN2, FBN3, FBXO5, FDPS, FGA, FGD3, FH, FIZ1, FKBP10, FLG, FLG2, FLNA, FLNB, FLNC, FOLR1, FREM2, FSCN1, FTSJ3, FUBP1, G3BP1, GALNT13, GALNT17, GANAB, GAPDH, GAR1, GARS1, GART, GATD3, GCN1, GDI2, GEMIN5, GJA10, GLB1L2, GLIS2, GLO1, GLOD4, GLS, GMPPA, GNA11, GNRHR, GNS, GOLGB1, GON4L, GORASP2, GOT1, GOT2, GPAA1, GPAM, GPATCH8, GPI, GPRASP3, GRAMD2B, GRIN2C, GSTO1, GSTP1, H2BC11, HADH, HADHA, HADHB, HDAC1, HDGF, HECW1, HES4, HEXB, HINT1, HINT2, HMCN1, HMGA1, HMGB1, HMGB3, HNRNPA0, HNRNPA1, HNRNPA2B1, HNRNPA3, HNRNPAB, HNRNPC, HNRNPD, HNRNPDL, HNRNPH1, HNRNPH3, HNRNPK, HNRNPL, HNRNPM, HNRNPR, HNRNPU, HNRNPUL1, HOXC11, HP1BP3, HPS3, HRNR, HSCB, HSD17B10, HSP90AA1, HSP90AB1, HSP90B1, HSPA1B, HSPA1L, HSPA4, HSPA5, HSPA8, HSPA9, HSPB1, HSPD1, HSPE1, HSPG2, HSPH1, HTATSF1, HUWE1, HYOU1, IGF2BP1, IL17RC, IL20RA, ILF2, ILF3, INPP5B, INTS3, IP6K3, IPO4, IQGAP1, IRAK3, ISL2, ISOC2, ITGB1, ITGB8, ITSN1, IZUMO1, JAG2, JAK1, JPT1, KAZALD1, KCNH2, KHDRBS2, KIAA0319, KIAA1217, KIF5A, KLHL8, KPNB1, KRT1, KRT18, KRT36, KRT8, KRTAP12-1, KRTAP12-3, KRTAP4-4, KRTAP4-5, KRTAP9-3, LAMA2, LAMA3, LAMA5, LAMB4, LDHA, LDHB, LDLRAD3, LGALS1, LIMD1, LIN54, LMBRD2, LMCD1, LMX1A, LPCAT4, LRP1, LRP1B, LRP2, LRP4, LRP5, LRP8, LRPPRC, LRRC23, LRRC47, LTBP1, LTV1, MAN1B1, MAP1A, MAP1B, MAPRE1, MARCKSL1, MAST1, MAT2B, MATR3, MBTPS2, MCM2, MCM4, MCM5, MCM7, MDC1, MDH1, MDH2, MDK, MDN1, MED7, MEGF10, MEGF11, MEGF6, MEX3B, MFAP3, MIS18A, MIS18BP1, MLLT3, MOV10L1, MPHOSPH8, MPP3, MPST, MRPL17, MSN, MT1G, MT1H, MT1X, MT3, MTHFD1, MTO1, MTREX, MUC13, MX1, MYBBP1A, MYCBP2, MYG1, MYH9, MYL12A, MYL6, MYO1D, MYO3A, MYO9A, NAA30, NACA, NAMPT, NASP, NCAPG, NEIL2, NEXMIF, NF1, NFXL1, NHSL3, NIPAL1, NKAP, NKAPL, NLRP1, NLRP13, NMT1, NMU, NOL10, NOLC1, NONO, NOTCH1, NOTCH2, NOTCH3, NOX1, NPAS3, NPM1, NPR1, NR2F6, NR5A1, NSD1, NSD2, NSF, NUAK2, NUCKS1, NUCLEOLIN, NUMA1, OGDH, OIT3, OLA1, OMA1, OR56A3, OSBPL8, OXER1, P4HA1, P4HA2, P4HB, PA2G4, PABPC1, PABPN1, PAF1, PARK7, PARP1, PARP4, PATJ, PCBP1, PCDH1, PCDHA6, PCNX1, PCSK1N, PCSK5, PDCD6IP, PDE2A, PDGFD, PDGFRL, PDHB, PDIA3, PDIA4, PDIA6, PDLIM1, PDLIM4, PDXK, PENK, PER1, PFN1, PGAP1, PGD, PGK1, PHB1, PHF1, PHF6, PHGDH, PI3, PIK3C2B, PKD2, PKDREJ, PKM, PLA2G12A, PLA2G5, PLCE1, PLEC, PLEKHF2, PLEKHG1, PLOD3, PLPP6, PLSCR1, PMPCA, POLR1A, PPA1, PPARGC1B, PPIA, PPIB, PPM1G, PPP1R15A, PPP2CB, PPP2R1A, PPP4R1, PPP6R2, PPT1, PRAP1, PRDX1, PRDX3, PRDX5, PRDX6, PRG4, PRICKLE2, PRKAR2A, PRKCSH, PRMT5, PROX1, PRPF19, PRPF4, PRPF8, PSEN2, PSMA1, PSMA2, PSMA3, PSMA5, PSMA6, PSMB1, PSMB2, PSMC1, PSMC2, PSMC3, PSMC4, PSMC5, PSMC6, PSMD11, PSMD12, PSMD13, PSMD2, PSMD4, PSMD7, PSME2, PTBP1, PTCD3, PTGES2, PTPN9, PWWP3A, QARS1, QKI, RAB40B, RAB6B, RACK1, RAD21, RAI1, RALGAPB, RAN, RAP1B, RAPGEF3, RARS1, RASA1, RBL1, RBM4, RBM41, RBMX, RCN3, REEP4, RFTN1, RHOA, RMI1, RNF213, RPA2, RPGR, RPL10A, RPL11, RPL12, RPL13, RPL14, RPL18, RPL18A, RPL19, RPL21, RPL22, RPL23, RPL24, RPL27A, RPL3, RPL32, RPL37A, RPL4, RPL5, RPL6, RPL7, RPL7A, RPLP0, RPLP1, RPS10, RPS12, RPS13, RPS14, RPS15, RPS15A, RPS19, RPS24, RPS27A, RPS3, RPS4X, RPS5, RPS6, RPS7, RPS8, RPS9, RPSA, RRM1, RRP12, RRP1B, RSL1D1, RTCB, RUFY1, RUVBL1, RUVBL2, RXFP1, RXFP3, S100A11, SACK1H, SAE1, SART3, SAT2, SCCPDH, SCN2A, SCN2B, SCN3A, SCRIB, SCUBE2, SCUBE3, SECISBP2, SEMA5A, SENP2, SERBP1, SERPINH1, SETD2, SETDB2, SF1, SF3A3, SF3B2, SFPQ, SGTA, SHB, SHKBP1, SHMT2, SIGLEC1, SIVA1, SLC25A20, SLC29A2, SLC38A4, SLC46A3, SLC47A1, SLC4A2, SLC7A8, SLC8A3, SLC9A2, SLIT3, SMAD6, SMARCA2, SMARCA4, SMARCE1, SMCR8, SMYD1, SND1, SNRK, SNRNP200, SNRPA1, SNRPB, SNRPD1, SNRPD2, SNUPN, SNX27, SNX7, SORL1, SP140, SPAG17, SPANXN1, SPATA22, SPR, SPRED1, SPSB3, SPTBN1, SQSTM1, SRCAP, SRP14, SRP68, SRPRA, SRRM2, SRSF1, SRSF10, SRSF3, SRSF6, SSBP1, SSBP2, SSH2, SSRP1, ST14, ST8SIA6, STAB1, STAB2, STAC2, STIP1, STX2, STX3, SUB1, SUCLG1, SUMF2, SUPT5H, SUPT6H, SYNCRIP, SYNPO2, TALDO1, TAS1R3, TBX2, TCF20, TCOF1, TCP1, TDP1, TDRD6, TECTA, TENM1, TEX2, TFRC, TGS1, THBS1, THSD1, TIE1, TIMCC, TJP1, TJP2, TKT, TLE5, TLN1, TMC5, TMED8, TMEM145, TMEM164, TMEM40, TMEM44, TMOD4, TNC, TNFRSF1B, TNPO1, TNR, TOMM70, TPI1, TPM1, TPM2, TPM3, TPTE2, TRA2B, TRIM28, TRIM42, TRIO, TRMT1, TRMT112, TSHR, TSLIG3A, TSNAX, TST, TTLL12, TTN, TTYH3, TUBA1B, TUBA4A, TUBB4B, TUFM, TULP4, TUT4, TXN, TXNDC12, TXNL1, UACA, UBA1, UBE2N, UBR2, UBR4, UCHL1, UCK2, UGGT1, UMOD, UPF3A, USH2A, USP11, USP15, USP32, USP34, USP5, UTP20, VAV3, VCL, VCP, VIM, VLDLR, VPS13B, VPS41, VTN, VWCE, WAPL, WARS1, WASF2, WASF3, WASHC2A, WBP11, WDFY3, WDR64, WFDC5, WNT16, XDH, XIRP2, XPO1, XRCC5, XRCC6, XRN2, YBX1, YWHAB, YWHAE, YWHAG, YWHAH, YWHAQ, YWHAZ, ZBTB16, ZBTB33, ZC3H13, ZDHHC23, ZFHX3, ZFYVE28, ZMYM4, ZMYM6, ZMYND10, ZNF106, ZNF180, ZNF182, ZNF215, ZNF230, ZNF304, ZNF394, ZNF444, ZNF462, ZNF518B, ZNF536, ZNF555, ZNF557, ZNF607, ZNF644, ZNF687, ZNF77, ZNF787, ZYX, ZZEF1

Column: msb201059-s1.xls-MARS_data-High-confidence_data_512_genes_post-processed; msb201059-df3A.txt--Figure_3A_Predicted_protein_abundance_using_the_entire_combined_MARS_model_R2_0_66_log_scale_P-value_0_001
Caption: Supplementary Data File
Genes (469): AARS1, ABHD11, ACAA2, ACADVL, ACAT1, ACAT2, ACCS, ACLY, ACTA2, ACTG1, ACTR3, ADAM12, ADAM15, ADAMTS13, ADAMTSL4, AHCYL1, AK2, AK3, AKAP9, ALDH18A1, ALYREF, ANK2, ANKRD11, ANKRD12, ANKRD17, ANKRD26, ANP32B, ANXA1, ANXA2, ANXA5, ARG2, ARHGAP45, ARHGDIA, ARHGDIB, ARHGEF40, ARIH1, ATIC, ATP2C1, ATP5F1B, ATP6V1B2, BASP1, BAZ1A, BAZ2B, BPTF, BRD2, BSCL2, BST1, BTF3, BYSL, C1QBP, C5, C9orf43, C9orf78, CAD, CALD1, CALR, CALU, CAP1, CAPZA1, CAPZB, CATSPER2, CCDC80, CCNG2, CCT4, CCT6A, CCT7, CCT8, CD2BP2, CDC37, CDC42, CDCA7L, CFH, CHGB, CHMP4B, CHRDL2, CIRBP, CKAP4, CLIC4, CLTC, CNN3, CNP, CNPY4, COL4A5, COL6A3, COPA, CORO1C, COX6B1, CPSF7, CRELD2, CSPP1, CSTF2T, CTSZ, CUBN, CXCL12, DBN1, DDX1, DDX42, DDX50, DDX51, DDX60, DLD, DPY30, DPYSL3, DYNC1H1, DYNC1LI1, EBNA1BP2, ECH1, ECHS1, EEF1A1, EEF1B2, EEF1D, EEF2, EIF2B5, EIF3D, EIF3F, EIF3L, EIF3M, EIF4A1, EIF4B, EIF4G3, ELAVL1, ENAH, ENDOG, ENPP1, EPRS1, ERP29, ERP44, ETFA, EWSR1, EXTL2, FASN, FASTKD3, FBN1, FBN2, FDPS, FIZ1, FKBP10, FLG2, FLNC, FSCN1, FTSJ3, G3BP1, GANAB, GAR1, GARS1, GATD3, GDI2, GLB1L2, GLO1, GLOD4, GLS, GMPPA, GNA11, GNS, GORASP2, GOT1, GOT2, GPATCH8, GPI, GSTO1, GSTP1, H2BC11, HADH, HADHA, HADHB, HDGF, HES4, HEXB, HINT2, HMCN1, HMGB3, HNRNPA0, HNRNPA1, HNRNPA2B1, HNRNPA3, HNRNPAB, HNRNPC, HNRNPH1, HNRNPH3, HNRNPL, HNRNPM, HNRNPR, HNRNPU, HNRNPUL1, HOXC11, HP1BP3, HSCB, HSD17B10, HSP90AA1, HSP90AB1, HSP90B1, HSPA1B, HSPA4, HSPA8, HSPA9, HSPB1, HSPE1, HSPH1, HYOU1, IGF2BP1, IL17RC, INPP5B, IQGAP1, ISL2, JAK1, JPT1, KAZALD1, KIAA1217, KLHL8, KRT18, KRT8, LAMA2, LAMA5, LDHA, LDHB, LGALS1, LIMD1, LMCD1, LRP4, LRP5, LRP8, LRRC23, LTV1, MAN1B1, MAP1A, MAPRE1, MARCKSL1, MAST1, MDH1, MDH2, MDK, MED7, MEX3B, MIS18A, MPHOSPH8, MPST, MRPL17, MT1G, MT1H, MT1X, MTHFD1, MTO1, MX1, MYCBP2, MYL6, MYO3A, NAA30, NACA, NAMPT, NCAPG, NHSL3, NMT1, NMU, NOL10, NR2F6, NSD1, NSD2, NSF, NUCKS1, OGDH, OXER1, P4HA1, P4HA2, P4HB, PABPC1, PAF1, PATJ, PCDHA6, PCSK1N, PCSK5, PDCD6IP, PDGFRL, PDHB, PDIA3, PDIA4, PDIA6, PDLIM1, PDLIM4, PENK, PER1, PFN1, PGD, PGK1, PHF1, PHGDH, PIK3C2B, PKM, PLA2G12A, PLCE1, PLEKHG1, PLOD3, PLSCR1, PPA1, PPIB, PPP1R15A, PPP2CB, PPP4R1, PRDX3, PRDX5, PRICKLE2, PRKAR2A, PRKCSH, PRMT5, PSMA2, PSMA5, PSMA6, PSMB1, PSMB2, PSMC2, PSMC4, PSMD11, PSMD12, PSMD13, PSMD4, PSMD7, PSME2, PTCD3, PTGES2, PTPN9, PWWP3A, QARS1, QKI, RAB40B, RAB6B, RAD21, RAP1B, RAPGEF3, RASA1, RBL1, RBM4, RBM41, RCN3, RFTN1, RHOA, RMI1, RNF213, RPGR, RPL10A, RPL12, RPL13, RPL14, RPL18A, RPL19, RPL21, RPL22, RPL23, RPL24, RPL27A, RPL37A, RPL4, RPL5, RPL7, RPL7A, RPS12, RPS14, RPS15A, RPS4X, RPS5, RPS8, RPS9, RRM1, RRP1B, RSL1D1, RTCB, SACK1H, SART3, SECISBP2, SEMA5A, SERBP1, SERPINH1, SETD2, SETDB2, SFPQ, SGTA, SHB, SHMT2, SIVA1, SLC8A3, SMAD6, SMCR8, SNUPN, SNX27, SNX7, SPAG17, SPSB3, SQSTM1, SRCAP, SRP14, SRPRA, SRRM2, SRSF1, SRSF6, SSBP1, STAC2, STX2, SUCLG1, TALDO1, TCP1, TENM1, TFRC, TGS1, THBS1, TIMCC, TJP1, TJP2, TKT, TLE5, TLN1, TMEM145, TMEM164, TMEM44, TMOD4, TPI1, TPM1, TPM2, TPM3, TPTE2, TRMT1, TRMT112, TSLIG3A, TSNAX, TST, TTLL12, TUBA1B, TUBA4A, TUBB4B, TUFM, TUT4, TXN, TXNDC12, TXNL1, UBA1, UBR2, UCK2, USP32, UTP20, VAV3, VIM, VPS13B, VPS41, WAPL, WARS1, WASF2, WASF3, WASHC2A, YWHAE, YWHAG, YWHAH, YWHAZ, ZFHX3, ZMYM4, ZMYM6, ZNF106, ZNF182, ZNF304, ZNF394, ZNF444, ZNF462, ZNF518B, ZNF536, ZNF555, ZNF557, ZNF607, ZNF644, ZNF687, ZNF77, ZNF787, ZYX, ZZEF1
